Paper: PMC6335501
Source: Rummagene, which extracts columns of genes from supplementary tables. Genes are given as human symbols even where the study used another organism, and not in the table's order.

Column: mmc1.xlsx-proteinGroups-Gene_names
Caption: Supplementary data
Genes (1364): AAR2 AARS1 ABCD1 ABCF1 ABCF2 ABCF3 ACACA ACADVL ACAT2 ACBD3 ACLY ACO1 ACOT7 ACOT9 ACSL3 ACTB ACTG1 ACTN1 ACTN4 ACTR1A ACTR2 ACTR3 ADAR ADARB1 ADH6 ADSL AFAP1 AGPS AHCY AHNAK AHSA1 AIFM1 AIMP1 AIMP2 AIP AK1 AKAP8L AKR1A1 AKR1B1 AKT2 ALDH18A1 ALDH7A1 ALDOA ALG3 ALPL ALYREF AMPD2 ANAPC5 ANKHD1 ANKRD17 ANP32A ANP32B ANXA1 ANXA11 ANXA3 ANXA5 ANXA6 ANXA7 AP1B1 AP1G1 AP1M1 AP1S1 AP2A1 AP2B1 AP3B1 AP3D1 AP3M1 AP3S1 APBB1 APEH APEX1 API5 APPL1 APRT ARAP1 ARCN1 ARF4 ARF5 ARF6 ARFGAP1 ARG1 ARHGAP1 ARHGAP18 ARHGEF1 ARHGEF2 ARL1 ARL2 ARL3 ARPC2 ARPC3 ARPC4 ASCC2 ASCC3 ASNS ASS1 ATIC ATP1A1 ATP1B1 ATP1B3 ATP2A2 ATP5F1A ATP5F1B ATP5MF ATP5PO ATP6V1A ATP6V1D ATXN10 ATXN2L B4GALT5 BAG2 BANF1 BASP1 BAX BAZ1A BCAP31 BCAS2 BCCIP BCLAF1 BLM BLTP3A BLVRA BPNT1 BRIX1 BSG BST2 BTF3 BUB3 BYSL BZW1 BZW2 C10orf67 CACYBP CAD CALD1 CALM1 CALR CALU CAND1 CANX CAP1 CAPG CAPN1 CAPN2 CAPRIN1 CAPZA1 CAPZA2 CAPZB CARM1 CARS1 CBR1 CCAR2 CCDC25 CCNK CCT2 CCT3 CCT4 CCT5 CCT6A CCT7 CCT8 CD2AP CD44 CD59 CD63 CDC123 CDC23 CDC34 CDC37 CDC42 CDC5L CDC73 CDK1 CDK2 CDK5 CDK9 CDKN2AIP CELF1 CFL1 CHERP CHMP2A CHMP4B CHMP7 CHORDC1 CHRAC1 CIAPIN1 CIRBP CKAP4 CKAP5 CKB CLASP1 CLASP2 CLIC1 CLINT1 CLPTM1L CLTC CLU CMBL CMSS1 CMTR1 CNBP CNDP2 CNN2 CNN3 CNOT1 CNOT10 CNOT9 CNP COASY COIL COLGALT1 COMMD9 COMT COPA COPB1 COPB2 COPE COPG1 COPS2 COPS3 COPS4 COPS5 COPS6 COPS7A COPZ1 CORO1B CORO1C COTL1 CPNE1 CPNE3 CPS1 CPSF2 CPSF7 CRTAP CS CSDE1 CSE1L CSNK2A1 CSNK2A2 CSNK2B CSRP1 CSRP2 CSTF3 CTBP2 CTNNA1 CTNNA2 CTNNBL1 CTNND1 CTPS1 CTTN CUL1 CUL2 CUL3 CUTA CYB5R3 CYCS CYRIB DAB2 DAD1 DARS1 DAZAP1 DBN1 DCC DCTN1 DDB1 DDOST DDX1 DDX17 DDX21 DDX23 DDX39A DDX39B DDX42 DDX46 DDX47 DDX5 DDX6 DEK DFFA DHCR7 DHX15 DHX16 DHX36 DHX38 DHX8 DHX9 DIAPH1 DIAPH3 DICER1 DIMT1 DIS3 DKC1 DLAT DNAJA1 DNAJA2 DNAJB1 DNAJC10 DNAJC13 DNAJC7 DNM1L DNPH1 DPM1 DPP3 DRAP1 DRG1 DSG2 DSP DSTN DTYMK DUS3L DUT DYNC1H1 DYNC1LI1 DYNC1LI2 EBP ECI2 ECPAS EDC4 EEF1A2 EEF1B2 EEF1D EEF1E1 EEF1G EEF2 EFTUD2 EIF2A EIF2AK2 EIF2B1 EIF2B2 EIF2B4 EIF2B5 EIF2S1 EIF2S2 EIF3A EIF3B EIF3C EIF3D EIF3E EIF3F EIF3G EIF3H EIF3I EIF3K EIF3L EIF3M EIF4A3 EIF4B EIF4G1 EIF4G2 EIF4G3 EIF4H EIF5 EIF5B EIF6 ELAC2 ELAVL1 ELOC ELP1 ELP3 ENO1 EPB41L2 EPPK1 EPRS1 EPS8L3 ERGIC1 ERH ERI1 ERO1A ERP29 ESYT1 ETF1 EWSR1 EXOC3 EXOC5 EXOSC10 EXOSC2 EXOSC4 EZR FAM114A1 FANCI FAR1 FARSA FARSB FASN FASTKD4 FAU FBL FDFT1 FDPS FEN1 FER FERMT2 FH FHL2 FHOD1 FIS1 FKBP10 FKBP3 FKBP4 FLG2 FLII FLNA FLNB FLYWCH2 FMNL1 FOCAD FSCN1 FUBP1 FUBP3 FUS G3BP1 G3BP2 G6PD GALNT2 GANAB GAPDH GAPVD1 GART GCC2 GCN1 GDI1 GDI2 GEMIN4 GEMIN5 GFPT1 GLMN GLO1 GMPPA GMPS GNB1 GNL1 GNL3 GNPDA1 GNPNAT1 GOLGA2 GOLIM4 GOLT1B GOT1 GOT2 GPI GPS1 GRSF1 GRWD1 GSR GSTO1 GSTP1 GTF2B GTF2E1 GTF2I GTPBP1 H1-5 H4C1 HACD3 HADHA HARS1 HAT1 HBS1L HCFC1 HDAC1 HDAC2 HDGF HDLBP HEATR1 HEATR6 HELLS HLTF HM13 HMGB2 HMGCS1 HMX3 HNRNPA0 HNRNPA2B1 HNRNPA3 HNRNPAB HNRNPD HNRNPDL HNRNPF HNRNPH1 HNRNPH2 HNRNPH3 HNRNPK HNRNPL HNRNPLL HNRNPM HNRNPR HNRNPU HNRNPUL1 HNRNPUL2 HOXD4 HPDL HPRT1 HRNR HSD17B12 HSD17B4 HSP90AA1 HSP90B1 HSPA1A HSPA4 HSPA4L HSPA5 HSPA8 HSPA9 HSPB1 HSPBP1 HSPD1 HSPE1 HSPH1 HTATIP2 HUWE1 HYOU1 IARS1 IDE IDH1 IDH3A IDH3B IDI1 IFIT5 IGF2BP1 IGF2BP3 IK ILF2 ILF3 IMP3 IMPDH2 INF2 INPPL1 INTS11 INTS4 IPO11 IPO4 IPO5 IPO7 IPO8 IPO9 IQGAP1 IRAK4 IRF2BP2 ITGB1 JUP KARS1 KDELR3 KDM1A KDM3B KHSRP KIF11 KIF14 KIF2A KIF2C KIF5B KLC1 KPNA2 KPNA3 KPNA4 KPNB1 KRT1 KRT10 KRT14 KRT16 KRT17 KRT18 KRT2 KRT5 KRT7 KRT78 KRT8 KRT9 KSR1 KTN1 LAP3 LARP1 LARP4 LARS1 LASP1 LDHA LDHB LGALS1 LIMA1 LIMCH1 LIN28A LMNA LMNB1 LMNB2 LMO7 LONP1 LPIN1 LRBA LRPPRC LRRC40 LRRC47 LRRC59 LSG1 LSM14A LSM14B LSM3 LTA4H LUC7L3 MACROD1 MAD2L1 MADD MAGEA1 MAGED2 MAGOHB MAP2K2 MAP3K20 MAP4 MAP7 MAPKAP1 MAPKAPK5 MAPRE1 MARCKS MAT2A MAT2B MATR3 MCM2 MCM3 MCM4 MCM5 MCM6 MCM7 MCMBP MDH1 MDH2 MDN1 ME1 MED15 MED23 MED24 METAP2 METTL16 MIF MISP MMS19 MOCOS MOGS MON2 MRTO4 MSH2 MSH6 MSI2 MSN MT-CO2 MTA2 MTDH MTHFD1 MTMR14 MTOR MTR MTREX MYDGF MYG1 MYH9 MYL6 MYLK MYO1B MYO1C MYOF NAA25 NAA35 NACA NAMPT NAP1L1 NAP1L4 NAPRT NARS1 NASP NAT10 NCAPD2 NCAPG NCAPH NCBP1 NCKAP1 NCKIPSD NDUFA6 NDUFA8 NDUFS1 NDUFV1 NELFA NELFB NELFCD NEXN NFKB2 NIBAN2 NIF3L1 NMD3 NME1 NME2 NOC4L NOLC1 NONO NOP9 NPEPPS NPM1 NPM3 NQO1 NRDC NRXN2 NSUN2 NSUN5 NTMT1 NUCLEOLIN NUDC NUDCD1 NUDT16L1 NUDT21 NUDT5 NUMA1 NUP107 NUP133 NUP153 NUP155 NUP160 NUP188 NUP205 NUP54 NUP58 NUP93 NUP98 NXF1 OAT ODF2 OGA OGFR OGT OLA1 OSBP OSBPL10 OSBPL11 OSBPL9 OSTC OTUB1 OXSR1 P3H1 P4HA1 P4HA2 P4HB PA2G4 PABPC1 PABPC4 PABPN1 PAF1 PAFAH1B1 PAFAH1B2 PAFAH1B3 PAICS PAIP1 PANK4 PAPSS2 PARK7 PARP1 PATL1 PBK PCBP1 PCBP2 PCID2 PCLO PCNA PDCD10 PDCD4 PDCD6 PDCD6IP PDHB PDIA3 PDIA4 PDIA6 PDLIM5 PDLIM7 PDS5A PDXDC1 PEBP1 PEG10 PEPD PES1 PFAS PFKFB3 PFKL PFKM PFKP PFN1 PFN2 PGD PGK1 PGK2 PGM3 PHB1 PHB2 PHGDH PIGK PIK3C2A PIK3R4 PKHD1 PKM PKN1 PLA2G4A PLAA PLEC PLEKHA2 PLIN3 PLOD1 PLP2 PLS3 PNN PNP PODXL POLA1 POLD1 POLD2 POLDIP3 POLE POLQ POLR1C POLR2A POLR2B POLR2E POR PPA1 PPIA PPIB PPID PPME1 PPP1CB PPP2R1A PPP2R1B PPP2R2A PPP4R1 PPP4R3A PPP5C PPP6R3 PRDX1 PRDX2 PRDX3 PRDX4 PRDX5 PRDX6 PREP PRIM2 PRKACA PRKACB PRKAR1A PRKAR2A PRKCSH PRKDC PRKRA PRMT1 PRMT5 PRORP PRPF19 PRPF31 PRPF40A PRPF6 PRPF8 PRPSAP1 PRPSAP2 PRRC1 PRSS56 PRTFDC1 PSAT1 PSKH1 PSMA1 PSMA2 PSMA3 PSMA4 PSMA5 PSMA6 PSMB1 PSMB2 PSMB3 PSMB4 PSMB5 PSMB6 PSMC1 PSMC2 PSMC3 PSMC4 PSMC5 PSMC6 PSMD1 PSMD11 PSMD12 PSMD13 PSMD14 PSMD2 PSMD3 PSMD4 PSMD5 PSMD6 PSMD7 PSMD8 PSME1 PSME2 PSME3 PSMF1 PSMG1 PSMG2 PSPC1 PSPH PTBP1 PTGES3 PTGR1 PTPA PTPN1 PUF60 PUM1 PUS1 PUS7 PXDN RAB10 RAB14 RAB1A RAB21 RAB34 RAB35 RAB3GAP2 RAB5A RAB5C RAB7A RAB8A RABGAP1 RACK1 RAD23B RAE1 RALY RAN RANBP1 RANBP9 RANGAP1 RARS1 RAVER1 RBBP4 RBBP5 RBBP7 RBM10 RBM12 RBM14 RBM25 RBM26 RBM3 RBM33 RBM39 RBM42 RCC1 RCC2 RCN1 RDH11 RDX RECQL RECQL4 RFC1 RFC2 RFC3 RFC4 RFC5 RFLNB RHEB RICTOR RIMOC1 RNH1 RNMT RNPEP RO60 RPA1 RPA3 RPE RPL10A RPL11 RPL12 RPL13 RPL13A RPL14 RPL15 RPL17 RPL18 RPL18A RPL19 RPL21 RPL22 RPL23 RPL23A RPL24 RPL26L1 RPL27 RPL27A RPL28 RPL29 RPL3 RPL30 RPL31 RPL32 RPL34 RPL35 RPL35A RPL36 RPL37A RPL38 RPL4 RPL5 RPL6 RPL7 RPL7A RPL8 RPL9 RPLP1 RPN1 RPN2 RPP30 RPRD1B RPRD2 RPS11 RPS12 RPS13 RPS14 RPS15 RPS15A RPS16 RPS18 RPS19 RPS2 RPS20 RPS23 RPS24 RPS25 RPS28 RPS29 RPS3 RPS3A RPS4X RPS5 RPS6 RPS7 RPS8 RPS9 RPSA RRM1 RRM2 RTCB RTN1 RTN3 RTN4 RTRAF RTTN RUVBL1 RUVBL2 S100A11 S100A4 S100A6 SACM1L SAE1 SAMHD1 SAP18 SAR1A SAR1B SARNP SBDS SCAMP1 SCAMP3 SCFD1 SCRIB SCYL1 SCYL2 SDHA SEC11A SEC13 SEC23A SEC23B SEC23IP SEC24A SEC24C SEC24D SEC31A SEC61A1 SEC61B SEH1L SEL1L SERBP1 SERPINB6 SERPINH1 SET SF1 SF3A1 SF3A2 SF3A3 SF3B1 SF3B2 SF3B3 SF3B6 SFN SFPQ SH3GL1 SH3GLB2 SHMT2 SLC16A3 SLC1A5 SLC25A3 SLC25A6 SLC2A1 SLC35F3 SLC38A1 SLC3A2 SLC7A5 SLIRP SMARCB1 SMC1A SMC2 SMC3 SMC4 SMCHD1 SMS SMU1 SNCA SND1 SNRNP200 SNRNP70 SNRPA SNRPA1 SNRPB2 SNRPC SNRPD1 SNRPD2 SNRPD3 SNRPE SNRPG SNTB2 SNW1 SNX1 SNX2 SNX3 SNX4 SNX6 SNX7 SOD1 SON SORD SPART SPCS2 SPR SPTAN1 SPTBN1 SRI SRM SRP14 SRP54 SRP68 SRP72 SRP9 SRPRA SRRM1 SRRM2 SRRT SRSF1 SRSF3 SRSF4 SRSF5 SRSF6 SRSF7 SRSF9 SSB SSBP1 SSR1 SSR3 SSR4 SSRP1 STAG2 STARD13 STAT3 STAT6 STAU1 STIP1 STRAP STRBP STT3A STXBP1 SUB1 SUGT1 SUMO1 SUMO2 SUPT5H SUPT6H SURF4 SWAP70 SYAP1 SYMPK SYNCRIP SYNGR2 SYNJ2 TADA2B TAF15 TAGLN2 TALDO1 TARBP1 TARBP2 TARDBP TARS1 TBC1D4 TBCD TCAF1 TCEA1 TCERG1 TCOF1 TCP1 TDP2 TECR TFCP2 TFG TFRC THOC2 THOP1 THRAP3 TIA1 TIAL1 TIMM44 TIPRL TKFC TKT TLN1 TM9SF3 TMCO1 TMED10 TMED2 TMED9 TMEM109 TMEM263 TMEM33 TMPO TMT1A TNPO1 TNPO3 TOE1 TOMM34 TOMM40 TPD52 TPD52L2 TPI1 TPM3 TPM4 TPP2 TPR TPT1 TRA2A TRA2B TRAP1 TRAPPC5 TRIM23 TRIM25 TRIM28 TRIM32 TRIP12 TRIP13 TRMT112 TRMT6 TRMT61A TRPT1 TSLIG3A TSN TSNAX TTC1 TTI1 TTK TTLL12 TUBA1B TUBA1C TUBA4A TUBB TUBB3 TUBB4A TUBB4B TUBB6 TUBB8 TUBGCP2 TUBGCP3 TUFM TXN TXNDC5 TXNDC9 TXNRD1 TYMS TYW5 U2AF2 U2SURP UAP1 UBA1 UBA2 UBA6 UBAP2 UBAP2L UBE2L3 UBE2M UBE4B UBLCP1 UBR4 UBXN1 UBXN7 UCHL3 UGDH UGP2 UMPS UNC45A UPF1 UQCR10 UQCRC2 URI1 USO1 USP10 USP11 USP14 USP22 USP39 USP47 USP5 USP7 UTS2 VAPA VAPB VARS1 VAT1 VBP1 VCL VCP VDAC1 VDAC2 VDAC3 VIM VPS13C VPS29 VPS35 VPS50 VPS52 VPS53 VTA1 WARS1 WASF2 WDR1 WDR11 WDR18 WDR36 WDR6 WNK1 XDH XPO1 XPO5 XPO7 XPOT XRCC5 XRCC6 XRN1 YARS1 YBX1 YBX3 YIF1B YKT6 YTHDF2 YWHAB YWHAE YWHAG YWHAQ YWHAZ ZC3H15 ZC3H7A ZC3HAV1 ZC3HAV1L ZFR ZFYVE26 ZMAT4 ZNF207 ZNF622 ZNF787 ZW10
